Paper: PMC10148661
Source: Rummagene, which extracts columns of genes from supplementary tables. Genes are given as human symbols even where the study used another organism, and not in the table's order.

Column: iovs-64-4-32_s001.xlsx-LRT_age_Cluster_2_genes_up-genes; iovs-64-4-32_s003.xlsx-aging_gene-OLR-Mgs_level_547_sa-Gene
Caption: we identified a cluster of genes associated with progressive aging (adjusted P < 0.05; **Supplementary Data S1**)  Supplement 1
Genes (422): SYT12, TTR, FCGBP, CRYM, AQP1, CAV1, EVA1C, FGFBP2, C1QA, CCL2, CALHM6, DYNC1I1, ARHGAP30, MYO5C, RFTN1, TNFSF14, CXCL10, SPC25, MSN, PAH, CDKN2A, TGFBI, CD74, RCAN1, C2, TIMP1, GLYATL1, TYROBP, IL13RA1, CSTA, HCLS1, ATAD3C, CEACAM1, CMKLR1, PLP2, PDCD1LG2, C1R, SPAG6, LIF, PIK3IP1, SFRP2, LYN, CD53, IQGAP1, RHOA, MAOB, PSMB8, CD14, IRF9, EVI2B, HSD17B3, C1QB, ISLR, C1S, TGFBR3, GAP43, CDK6, L3MBTL4, RFX4, MPEG1, GBP1, DOCK2, ADGRE2, RPL23, RNASET2, TNFRSF12A, TMEM239, NPC2, GRP, MCUB, ALOX5, S100A8, PRIMA1, SELL, IFI16, RAB29, PLAAT4, CPVL, BTN2A2, RAB13, RAB32, BRK1, BAALC, GNPDA1, LST1, SPP1, NCF1, RPL34, ADORA3, P2RY6, S100A6, PTTG1IP, SFRP5, TMT1B, C7orf33, CYB5B, B2M, IGFBP3, PLEKHA4, PI16, CLEC4E, CMBL, ENDOD1, TMEM98, FPR1, TAP1, MYOT, SPATA13, MARCO, BEST3, BTK, FZD7, MASP1, PLTP, MMP19, ZC3HAV1, FCGR2B, SASH3, MS4A7, IGFBP6, CYP26A1, LTF, IFI30, CSF1R, SUCLG2, RGL1, TRIM22, SCN9A, PTN, BMP8B, RPL15, CLIC1, HP, APOL2, ECRG4, TPX2, COPZ2, JAML, C1orf54, APOC1, TTC29, MDK, CIITA, DNAAF1, MX2, ARPC3, CFB, HELZ2, CASP4, GBP3, SERPINE1, ANKRD34B, CD59, TMBIM1, TMEM176B, FAAP24, SUPT4H1, CLEC7A, CASP6, PLBD1, SIGLEC7, GPR19, GPNMB, CXCL16, SLPI, MSR1, SLAMF8, TRAF3IP3, BTN3A3, SIGLEC10, IFIH1, PTGS1, ANO3, DBI, GMPR, DGKG, ALDH3A2, PTGER4, S100A1, KLK5, NFE2L3, C20orf141, HCST, LILRB2, PSME1, GPR183, UACA, GLIPR2, S100A10, STEAP3, FAM237B, IFI6, SFRP4, LAP3, MS4A4A, TNFRSF11B, ANXA2, RBP7, TPST1, FBLN5, IRF1, PAMR1, PSORS1C1, SLC11A1, KCTD14, SEC14L6, HCK, MOXD1, SLC6A20, CPA6, C1orf87, DIO3, PTPRA, BTN3A2, TMEM123, SECTM1, TLR8, CSF1, CD274, PRODH, SIRPB2, CXCL9, NPVF, ATOX1, IFNGR2, PDPN, CD300A, FCGR3A, NCF2, SLC47A2, HOPX, VNN2, CFAP300, BATF2, ITK, VSIG4, BLACAT1, RARRES1, HMOX1, TP53, C5orf46, GYG1, IFIT1, PLSCR1, TSPAN33, GLB1L3, DTNA, ARHGDIB, C3, DNAH5, CHI3L1, S100B, EBI3, UBE2L6, OASL, EMP3, CABP7, PLEKHS1, USP18, TMSB10, TRIM34, FCGR1A, FHL1, WNT2, CMPK2, LTBP2, CCR1, MAP3K7CL, CBR3, ATP6V0E1, NUAK2, VAMP8, SNX20, CTSZ, PLAAT5, BST1, PMP2, CTSB, ADGRE1, HSPB8, CAPG, DECR1, GABRE, SELENOH, PLA2G2A, ENPP2, LAPTM5, RTP4, TLR2, LY86, CLDN4, PDZK1IP1, BICC1, YIPF1, IDO1, ABCC3, MS4A6A, CPXM1, COLEC12, EDN3, LCN2, ANXA1, IFI35, RGS10, GALNT12, SERPINA1, LAIR1, PLAAT3, CMTM3, CPXM2, GPR88, FJX1, SLA, KDELR3, SPARC, VIM, PLAU, HMGB3, TMEM176A, ACSS3, TAC1, HFE, DEFB119, ABCC4, CXCL11, CA3, SQOR, FCGR2A, DRC1, OAS1, CFI, CD48, BMP5, VAMP5, MR1, TNFAIP2, IL10RA, PMEL, ALOX5AP, PRSS23, TMSB4X, SRGN, CD86, CYBB, ZBBX, GMFG, PDLIM3, FGL2, MRPL40, GLRX, BCAS1, RBM47, CXCL2, SEC14L2, PDGFC, TUBA1A, NLRC5, APLNR, ITGB2, SERPING1, BMP4, SGSM1, AIF1, CMTM7, CHIT1, ODAD2, TEAD4, LPAR3, S100A13, RPRM, C1RL, FGF1, S100A9, FCGR2C, MYD88, SCRG1, C3AR1, BIN2, DHRS3, NMI, CD163, SYNM, TENT5C, RUNX2, MX1, RNASE2, FAM114A1, SLC9A9, PRPS2, S100A11, SCNN1B, CIMAP3, EFEMP1, CYTIP, CCND1, CHI3L2, SLC2A5, FCER1G, UBD, PSMB9, NNMT, CASP1, PMP22, ARL9, STRA6, F3, GNG5, TFEC, BIRC3, TSLP, SORBS1, RAC2, GPR65, FXYD7, BDH2, THEMIS2, SLC47A1, GFAP, TMEM45B, NXNL2, IGF2, NOD2
